Paper: PMC7458655
Gene lists read by software from the paper's tables and supplementary files (Rummagene). Names were converted to human gene symbols, whatever the organism studied; row order is not kept.

Column: KONI_A_1792036_SM5519.docx-0-Gene
Caption: Supplemental Material  Click here for additional data file
Genes (93): ARG1, BTLA, CCR10, CD163, CD226, CD247, CD27, CD274, CD28, CD3D, CD3E, CD3G, CD4, CD40, CD40LG, CD47, CD68, CD70, CD80, CD86, CD8A, CD96, CSF1, CSF1R, CTLA4, ENTPD1, FAS, FASLG, FCGR3A, FCGR3B, FOXP3, FUT4, GZMB, HAVCR2, ICOS, ICOSLG, IDO1, IFNG, IL17A, IL34, IL6, JAM3, KIR2DL2, KIR2DS1, KIR2DS2, KIR2DS4, KIR3DL1, KLRC1, KLRK1, LAG3, LCK, LGALS9, LILRB1, LILRB2, LTA, LTB, LTBR, MICA, MICB, MPO, MRC1, MS4A1, NCAM1, NCR1, NCR3, NOS2, NT5E, PDCD1, PDCD1LG2, PVR, RASGRP1, SELPLG, TGFB1, TIGIT, TNF, TNFRSF10A, TNFRSF10B, TNFRSF14, TNFRSF18, TNFRSF1A, TNFRSF1B, TNFRSF4, TNFRSF9, TNFSF10, TNFSF14, TNFSF18, TNFSF4, TNFSF9, ULBP1, ULBP2, ULBP3, VSIR, VTCN1
